Paper: PMC8542041
Gene lists read by software from the paper's tables and supplementary files (Rummagene). Names were converted to human gene symbols, whatever the organism studied; row order is not kept.

Column: 41419_2021_4276_MOESM1_ESM.docx-0-Table_S2_Sequences_of_siRNAs_primers_and_EMSA_biotin-labelled_probes_1
Caption: significantly at 12 and 18 h of post-transfection with siKTN1 compared to siNC (Fig. **S1A, B**)  Supplementary Materials
Genes (34): PSMC3 PSMD3 PSMA5 PSMA7 PSMD14 PSMD1 PSMB6 PSMC1 PSMC4 PSMD7 PSMB1 PSMC2 KTN1 PSMA4 EGFR PSMD12 PSMA3 PSMB3 ADRM1 PSMD11 PSMD2 PSMA2 PSMB5 PSMD4 GAPDH PSMB4 CCDC40 PSMB2 PSMD6 PSMA6 PSMC5 PSMA1 PSMB7 PSMC6
